Gene lists read by software from the paper's tables and supplementary files (Rummagene). Names were converted to human gene symbols, whatever the organism studied; row order is not kept.

Genes (6): JPH1, CAV3, SYPL2, DYSF, MTM1, BIN1
Column: 2044-5040-1-26.nxml--Unnamed_0
Caption: These proteins include caveolin 3 (CAV3), the skeletal muscle specific isoform of amphiphysin 2 (BIN**1**)  Proteins implicated in triad organization, roles and associated human diseasesaProteinsCAV3BIN1DYSFMG29JPH1MTM1

Paper: PMC3156648
